Source: Rummagene, which extracts columns of genes from supplementary tables. Genes are given as human symbols even where the study used another organism, and not in the table's order.

Genes (70): AR, CDX2, CEBPA, CEBPB, DUX4, EBF1, EHF, ELF1, ELF5, ESR1, ESR2, ESRRA, ETS1, FEV, FLI1, FOS, FOSL1, FOSL2, FOXA1, FOXF2, FOXH1, FOXO3, FOXP1, FOXP2, GATA2, GATA3, HNF1A, HNF4A, HNF4G, HSF1, INSM1, IRF1, IRF2, JUN, JUNB, JUND, KLF5, MAFF, MAFK, MEF2A, MEF2C, NFATC2, NFE2L2, NFIC, NFKB1, NR2F1, NR3C1, NR4A2, POU2F2, PPARG, PRDM1, REL, RELA, REST, RUNX1, RUNX2, SOAT1, SPI1, SPIB, SREBF1, SREBF2, SRF, STAT1, STAT3, TBP, TCF7L2, TEAD1, TRIM63, ZNF263, ZNF354C
Column: Table3.XLSX-Combined_NR_aging_gene_set_up-p-adjusted_Bonferoni_0_05
Caption: potential TFBS significantly enriched at promoters of genes that were up-regulated with aging (Table **S3**)  Click here for additional data file

Genes (59): AR, CDX2, CEBPA, CEBPB, DUX4, EBF1, EHF, ELF1, ELF5, ETS1, FEV, FLI1, FOS, FOSL1, FOSL2, FOXA1, FOXH1, FOXL1, FOXO3, FOXP1, GATA2, GATA3, HNF1A, HNF1B, HSF1, INSM1, IRF1, IRF2, JUN, JUNB, JUND, MAFF, MAFK, MEF2A, MEF2C, NFATC2, NFE2L2, NFKB1, NFYA, NR3C1, POU2F2, PRDM1, REL, RELA, RUNX1, RUNX2, SOAT1, SPI1, SPIB, SREBF2, SRF, STAT1, STAT3, TBP, TCF7L2, TEAD1, TRIM63, ZNF263, ZNF354C
Column: Table3.XLSX-3M_24M_up-p-adjusted_Bonferoni_0_05
Caption: potential TFBS significantly enriched at promoters of genes that were up-regulated with aging (Table **S3**)  Click here for additional data file

Genes (78): AR, BRCA1, CDX2, CEBPA, CEBPB, DUX4, EBF1, EHF, ELF1, ELF5, ESR1, ESR2, ESRRA, ETS1, FEV, FLI1, FOS, FOSL1, FOSL2, FOXA1, FOXD1, FOXF2, FOXH1, FOXI1, FOXO3, FOXP1, FOXP2, GATA2, GATA3, HNF1A, HNF1B, HNF4A, HNF4G, HOXA5, INSM1, IRF1, IRF2, JUN, JUNB, JUND, MAFF, MAFK, MEF2A, MEF2C, NFATC2, NFE2L2, NFIL3, NFKB1, NR2F1, NR3C1, NR4A2, PBX1, POU2F2, PPARG, PRDM1, REL, RELA, REST, RREB1, RUNX1, RUNX2, SOAT1, SPI1, SPIB, SREBF1, SREBF2, SRF, SRY, STAT1, STAT3, TBP, TBXT, TCF7L2, TEAD1, TRIM63, USF1, ZNF263, ZNF354C
Column: Table3.XLSX-3M__29M_up-p-adjusted_Bonferoni_0_05
Caption: potential TFBS significantly enriched at promoters of genes that were up-regulated with aging (Table **S3**)  Click here for additional data file

Genes (21): E2F1, E2F3, E2F4, E2F6, EGR1, EGR2, ESR1, INSM1, KLF5, NFKB1, NR2C2, NRF1, PLAG1, REST, RREB1, SP1, SP2, TFAP2A, TFF2, ZBTB33, ZNF263
Column: Table3.XLSX-Combined_NR_aging_gene_set_down-p-adjusted_Bonferoni_0_05
Caption: potential TFBS significantly enriched at promoters of genes that were up-regulated with aging (Table **S3**)  Click here for additional data file

Genes (21): CTCF, E2F1, E2F3, E2F4, E2F6, EGR1, EGR2, ESR1, INSM1, KLF5, NFKB1, NR2C2, PLAG1, REST, RREB1, SP1, SP2, TFAP2A, TFF2, ZBTB33, ZNF263
Column: Table3.XLSX-3M_24M_down-p-adjusted_Bonferoni_0_05
Caption: potential TFBS significantly enriched at promoters of genes that were up-regulated with aging (Table **S3**)  Click here for additional data file

Genes (14): E2F1, E2F3, E2F4, E2F6, EGR1, INSM1, NFYA, NFYB, PLAG1, REST, RREB1, SP1, TFF2, ZNF263
Column: Table3.XLSX-3M__29M_down-p-adjusted_Bonferoni_0_05
Caption: potential TFBS significantly enriched at promoters of genes that were up-regulated with aging (Table **S3**)  Click here for additional data file

Genes (37): AR, CDX2, CEBPB, DUX4, EBF1, EHF, ELF1, ELF5, FEV, FLI1, FOS, FOSL1, FOSL2, FOXA1, FOXH1, FOXL1, FOXO3, GATA3, HNF1B, IRF1, IRF2, JUN, JUNB, JUND, MEF2A, NFE2L2, NFKB1, NR3C1, POU2F2, REL, RELA, RUNX1, RUNX2, SREBF2, STAT1, TBP, ZNF263
Column: Table3.XLSX-3M_24M_target_coverage-Row_Labels
Caption: potential TFBS significantly enriched at promoters of genes that were up-regulated with aging (Table **S3**)  Click here for additional data file

Genes (53): AR, CDX2, CEBPA, CEBPB, EBF1, EHF, ELF1, ELF5, FEV, FLI1, FOS, FOSL1, FOSL2, FOXA1, FOXD1, FOXH1, FOXI1, FOXO3, FOXP1, FOXP2, GATA3, HNF1B, HNF4A, HNF4G, HOXA5, INSM1, IRF1, IRF2, JUN, JUNB, JUND, MEF2A, MEF2C, NFE2L2, NFIL3, NFKB1, NR2F1, NR3C1, NR4A2, PBX1, POU2F2, PRDM1, REL, RELA, RUNX1, RUNX2, SREBF1, SREBF2, SRY, STAT1, TBP, USF1, ZNF263
Column: Table3.XLSX-3M-29M_target_coverage-Row_Labels
Caption: potential TFBS significantly enriched at promoters of genes that were up-regulated with aging (Table **S3**)  Click here for additional data file

Paper: PMC4230043
